Paper: PMC9406552
Source: Rummagene, which extracts columns of genes from supplementary tables. Genes are given as human symbols even where the study used another organism, and not in the table's order.

Column: cells-11-02564.nxml--AQP_Isoforms
Caption: water transport, act as versatile performers for many other small molecules (as shown in **Table 2**)  The tissue distribution and transport characteristics of mammalian AQPsAQP0AQP1AQP2AQP3AQP4AQP5AQP6AQP7AQP8AQP9AQP10AQP11AQP12
Genes (9): AQP1 AQP11 AQP3 AQP4 AQP5 AQP6 AQP7 AQP8 AQP9

Column: cells-11-02564.nxml--AQP_Subtypes
Genes (13): AQP1 AQP10 AQP11 AQP12A AQP2 AQP3 AQP4 AQP5 AQP6 AQP7 AQP8 AQP9 MIP
